Paper: PMC7076158 (part 1 of 7)
Gene lists read by software from the paper's tables and supplementary files (Rummagene). Names were converted to human gene symbols, whatever the organism studied; row order is not kept.

Column: Table_3.XLS-T08_T09_T04_T05_vs_T01_T06_T02-Gene
Caption: to be differentially expressed. Finally, 56 circRNAs with significant differences in expression were identified (**Supplementary Table S3**)  Click here for additional data file
Genes (55): ABCA13, AGTPBP1, ARHGEF12, ATF6, ATP2C1, AVL9, C1orf50, CCDC66, CD36, CPT1A, CTBP1, DDI2, DENND4A, DGKD, EMC3, EPB41L4A, ERBB2, FAM53B, FBXO9, FMNL1, FNDC3A, GON4L, HAT1, HECTD4, ITGAL, MORC3, MYO9B, N4BP2L2, NFATC2, NSUN2, NUP88, PDCD10, PIP5K1A, PLXNC1, POLE2, PRKCB, PRR5L, RALBP1, RASA3, RPTOR, SEPTIN9, SERGEF, SKA3, TBC1D22B, TBX21, TCF25, TLCD4, TLCD4-RWDD3, TNK2, TOLLIP, TRIM11, TXNL4B, UBAP2, USP34, WNK1

Column: Table_3.XLS-T08_T09_T04_T05_vs_T01_T06_T02-Symbol
Caption: to be differentially expressed. Finally, 56 circRNAs with significant differences in expression were identified (**Supplementary Table S3**)  Click here for additional data file
Genes (54): ABCA13, AGTPBP1, ARHGEF12, ATF6, ATP2C1, AVL9, C1orf50, CCDC66, CD36, CPT1A, CTBP1, DDI2, DENND4A, DGKD, EMC3, EPB41L4A, ERBB2, FAM53B, FBXO9, FMNL1, FNDC3A, GON4L, HAT1, HECTD4, ITGAL, MORC3, MYO9B, N4BP2L2, NFATC2, NSUN2, NUP88, PDCD10, PIP5K1A, PLXNC1, POLE2, PRKCB, PRR5L, RALBP1, RASA3, RPTOR, SERGEF, SKA3, TBC1D22B, TBX21, TCF25, TLCD4, TLCD4-RWDD3, TNK2, TOLLIP, TRIM11, TXNL4B, UBAP2, USP34, WNK1

Column: Table_7.XLS-miRNA-targ-hsa-miR-96-5p-geneName
Caption: Based on the sequence information of known miRNAs, miRanda (**Supplementary Table S7**)  Click here for additional data file
Genes (103): ABCE1, ABHD14A-ACY1, ACY1, ADGRA2, ANKRD52, AP2B1, APRT, ARHGAP19, ASH1L, ATG9A, ATP2B4, BASP1, BICD2, CAMTA1, CASP2, CDC42SE2, CDKN1B, CELF1, CHMP7, CLDN1, CNOT6L, COL5A1, CPSF6, CYRIB, DDX3X, DMRT3, DNAJC21, DOCK1, DOCK4, DSG2, DUT, EIF5, EP300, EPAS1, EPS8, ERO1A, ESCO2, FARP1, FASTK, FN1, FOXO1, FOXO4, FRS2, FSTL1, GBP1, GJC1, GOLGA8A, GPHN, GPR137, HAS2, HBEGF, INSIG2, KHDC4, KIAA1217, KLHL2, KPNB1, KTN1, LIMS1, LPCAT3, LYPLAL1, MAEA, MAP4K4, MBNL1, MCCC2, MGST1, MSN, MTHFD2L, MYRF, NCKAP1, NSD2, PAK1, PDLIM7, PER2, PLPPR2, PPIL1, PPIL3, PPP1R2, PPP3R1, PRP4K, PTPMT1, RAD17, RARG, RRAS, RTN4, S1PR2, SCARB1, SEPTIN11, SLC22A5, SLC25A1, SLC39A1, SLF2, SPAST, SPEN, SVIP, SYBU, TMEM198, TOM1L1, UBE2G1, USP5, XPO1, YES1, ZIC2, ZMYND19

Column: Table_7.XLS-miRNA-targ-hsa-miR-1294-geneName
Caption: Based on the sequence information of known miRNAs, miRanda (**Supplementary Table S7**)  Click here for additional data file
Genes (81): ABHD2, ACTN4, AKT2, ARHGEF10L, ASIC1, ATP6V0E2, BAX, CBX5, CCDC71L, CDCA4, CDIPT, CDK6, CHCHD7, CLASP1, CLSTN2, CNTRL, CUX1, DDI2, DDX19A, DDX19B, DISC1, DPM2, EFNA5, EPHA4, GORASP2, IFT22, IKZF4, KAT7, KCTD21, KIAA1217, KIAA1671, KIF3B, KLHDC8B, KRT80, LASP1, LCOR, LIN54, LINGO1, LTBP2, MFSD6, MIB1, MRPL46, MTMR1, MTSS2, MYCBP, MYCL, NOL4L, NONO, NYNRIN, OGFOD1, PALD1, PIM1, PMAIP1, POFUT3, PRKAG1, PUDP, RABGAP1, RNF126, SEC16A, SLC25A23, SLC2A1, SLC38A2, SLC7A6, SLC9A6, SMIM30, SNCG, SPECC1, SULF2, SV2A, TAF5L, TEAD1, TECPR2, UBE2N, UNC45A, VANGL2, YOD1, YWHAH, ZNF611, ZNF644, ZNF701, ZNF776

Column: Table_7.XLS-miRNA-targ-hsa-miR-609-geneName
Caption: Based on the sequence information of known miRNAs, miRanda (**Supplementary Table S7**)  Click here for additional data file
Genes (13): AKAP6, AP1M1, DTX3, FNDC10, MUC16, NEURL3, P4HTM, PARP1, PKHD1, SPTBN1, TPMT, UBE2S, WTIP

Column: Table_7.XLS-miRNA-targ-hsa-miR-5000-5p-PPP2R3A
Caption: Based on the sequence information of known miRNAs, miRanda (**Supplementary Table S7**)  Click here for additional data file
Genes (43): ABCD4, ABHD14A, ACSBG2, ACTRT3, ARMH1, ATP5PB, BLTP2, CAPN14, CDH17, CUBN, CXCL8, CYP11B2, FAM151B, FAM194C, GLB1, KLHL1, LAMA4, LRIG3, MAP3K13, MUC16, MYLK4, NACC2, NCOA1, NCR3LG1, NICN1, NXPE3, PCDH1, PKHD1, RFLNA, RS1, RSPRY1, SCTR, SH3BGRL2, SPRY3, ST3GAL1, TFDP2, TRMT5, UBE2H, UGGT1, UQCR11, ZBTB26, ZNF431, ZNF547

Column: Table_9.XLSX-Sheet1-Target_genes
Caption: two software and target genes related to cardiac function were selected (Figure 5A and **Supplementary Table S9**)  Click here for additional data file
Genes (49): ABCD4, ABHD14A, AIFM2, AIFM3, AKAP6, ARHGEF10L, ASH1L, BASP1, BAX, BIRC7, BLTP2, CAPN14, CIDEC, CUBN, DFFA, DLC1, DTX3, EFNA5, EPHA8, FOXO4, KCTD21, KLHL2, KTN1, LCOR, LRIG3, MAP3K13, MTHFD2L, MYCBP, MYCL, NACC2, NCR3LG1, PKP1, PLEC, S1PR2, SLC38A2, SLC7A6, SPAST, SPTBN1, TEAD1, TFDP2, THBS1, TMEM198, TPMT, TRAF7, TRMT5, UQCR11, VANGL2, WTIP, ZNF644

Column: Table_1.XLS-T01_CIRI_Predict-Symbol
Caption: generated for each sample with different regions of the genome (Figure 1A). The CIRI (**Supplementary Table S1**)  Click here for additional data file
Genes (2462): AAAS, AAGAB, AARS1, AASDH, AASS, AATF, ABCA13, ABCA5, ABCB10, ABCB4, ABCB6, ABCC1, ABCC4, ABCC5, ABCD3, ABCG2, ABHD17B, ABHD18, ABHD2, ABHD6, ABI1, ACACA, ACACB, ACAD9, ACADM, ACAP1, ACAP2, ACER2, ACER3, ACOT8, ACSF3, ACSL3, ACSL6, ACTR3C, ACTR8, ACVR2A, ACYP2, ADAMTS14, ADAMTS17, ADARB1, ADAT1, ADCY7, ADCY9, ADD3, ADGRE1, ADGRE2, ADIPOR2, ADK, ADPGK, ADSL, AFF1, AFF4, AFG3L2, AFTPH, AGFG1, AGGF1, AGK, AGO2, AGO4, AGPAT4, AGTPBP1, AHCTF1, AIFM2, AK2, AKAP10, AKAP13, AKAP7, AKAP8L, AKNA, AKR1E2, AKT2, AKT3, ALAS1, ALDH5A1, ALG6, ALG8, ALKBH5, ALMS1, ALOX15, ALS2, AMBRA1, AMD1, AMFR, AMPD3, AMY2B, ANAPC1, ANAPC7, ANK1, ANKH, ANKIB1, ANKMY1, ANKRD11, ANKRD12, ANKRD13C, ANKRD17, ANKRD27, ANLN, ANO10, ANP32B, ANP32E, ANXA7, AP1G1, AP2A2, AP2B1, AP3B1, AP3D1, AP4E1, APAF1, APBA2, APBB1, APBB1IP, APLF, APLP2, APOBEC3A, AQR, ARAP1, ARB2A, ARCN1, AREL1, ARFGAP3, ARFGEF1, ARFGEF2, ARFIP1, ARHGAP11B, ARHGAP12, ARHGAP15, ARHGAP19, ARHGAP23, ARHGAP26, ARHGEF11, ARHGEF12, ARHGEF19, ARHGEF3, ARHGEF7, ARID1B, ARID2, ARID4A, ARIH1, ARL13B, ARL6IP6, ARL8B, ARMC8, ARMH3, ARNT, ARPC1A, ARSG, ART4, ASAP1, ASCC2, ASCC3, ASH1L, ASH2L, ASXL1, ASXL2, ATAD2, ATAD2B, ATAD5, ATF2, ATF6, ATF7IP, ATG10, ATG14, ATG2B, ATG4B, ATG7, ATL2, ATM, ATOSA, ATP10A, ATP11B, ATP13A1, ATP13A3, ATP1B3, ATP23, ATP2B1, ATP2B4, ATP2C1, ATP5F1C, ATP6V0A1, ATP6V1A, ATP6V1E1, ATP7A, ATP7B, ATP8B1, ATP8B4, ATR, ATXN1, ATXN10, ATXN2, ATXN3, ATXN7, ATXN7L1, AURKA, AXIN1, B4GALT5, BABAM1, BACE2, BACH1, BACH2, BANP, BARD1, BAZ1A, BAZ1B, BAZ2A, BAZ2B, BBS7, BBS9, BCAP29, BCCIP, BCL11B, BCL2, BCL3, BCL7B, BECN1, BFAR, BICRAL, BIN2, BIRC2, BIRC6, BKGD, BLTP2, BMP1, BMP2K, BMPR2, BPTF, BRAF, BRAP, BRCA1, BRCA2, BRD4, BRF1, BRIP1, BRIX1, BROX, BRWD1, BTAF1, BTBD7, BTN2A2, BTRC, BUB1, BUD23, C1GALT1, C1RL, C1orf50, C2CD3, C2CD5, C2orf42, C5, C5orf15, C6orf136, C6orf89, CA8, CAAP1, CAB39, CACNA1C, CACNA1D, CACNA1E, CACTIN, CACUL1, CAMK1D, CAMKK2, CAMKMT, CAMLG, CAMSAP1, CANX, CAPN15, CAPRIN1, CAPRIN2, CAPZA1, CARD11, CARD6, CARF, CARHSP1, CARM1, CARMIL1, CARNMT1, CARS1, CASP2, CASP8AP2, CASTOR2, CATSPERG, CBFA2T2, CBFB, CBL, CBLB, CC2D1A, CCAR1, CCDC102A, CCDC125, CCDC126, CCDC134, CCDC138, CCDC14, CCDC163, CCDC18, CCDC180, CCDC22, CCDC47, CCDC57, CCDC66, CCDC7, CCDC77, CCDC88C, CCDC9, CCDC91, CCM2, CCNE2, CCNT2, CCNY, CCNYL1, CCSER2, CCT2, CCZ1, CCZ1B, CD226, CD300LF, CD36, CD44, CD46, CD53, CD58, CD99L2, CDC123, CDC14A, CDC25C, CDC27, CDC40, CDC42, CDC42BPA, CDC42SE2, CDC7, CDCA2, CDH1, CDH23, CDK10, CDK11B, CDK17, CDK19, CDK5RAP2, CDK8, CDKL1, CDKN3, CDR2, CDYL, CDYL2, CEACAM3, CELF1, CELF2, CENATAC, CENPI, CENPL, CENPP, CEP128, CEP135, CEP162, CEP164, CEP192, CEP20, CEP250, CEP295, CEP350, CEP43, CEP57L1, CEP85, CEP85L, CEP89, CEP97, CEPT1, CERS2, CERS5, CERS6, CES2, CFLAR, CHAF1A, CHD1L, CHD2, CHD6, CHD9, CHEK2, CHID1, CHPT1, CHST12, CHST15, CHSY1, CIMAP2, CIRBP, CIT, CIZ1, CKAP5, CLASP1, CLASP2, CLDN15, CLEC10A, CLEC16A, CLEC2D, CLIC2, CLIP2, CLIP4, CLK1, CLK3, CLN6, CLN8, CLNS1A, CLPX, CMC1, CMIP, CMPK1, CMTM3, CMTM7, CNIH4, CNN2, CNNM2, CNOT1, CNOT10, CNOT11, CNOT2, CNOT4, CNOT6, CNOT6L, CNOT8, CNOT9, CNST, CNTLN, CNTNAP3, CNTROB, COA1, COG2, COG3, COG5, COMT, COP1, COPA, COPG1, COPS3, COQ10B, CORO1C, COX5A, CPEB4, CPLANE1, CPNE2, CPSF2, CPSF6, CPT1A, CR1, CR1L, CRAMP1, CRBN, CREB1, CREB3L2, CREBBP, CREBRF, CRIM1, CRISPLD2, CRK, CRKL, CRPPA, CRTC3, CRY2, CSE1L, CSF2RA, CSNK1D, CSNK1G3, CTBP1, CTBP2, CTC1, CTCF, CTDP1, CTNNA1, CTNNBIP1, CTPS1, CTPS2, CTSZ, CUL3, CUL4A, CUX1, CYB561A3, CYB5R3, CYBRD1, CYFIP2, CYSTM1, DAGLB, DAP3, DBNL, DCAF15, DCAF17, DCAF6, DCLRE1B, DCP1A, DCP2, DCTN2, DCUN1D1, DCUN1D4, DDB1, DDHD1, DDHD2, DDI2, DDX17, DDX27, DDX49, DDX52, DDX6, DDX60, DECR1, DEF6, DENND1A, DENND1B, DENND3, DENND4A, DENND4C, DENND6A, DEPDC1B, DEPDC5, DERL1, DFFA, DGCR8, DGKD, DHDDS, DHPS, DHRS3, DHRSX, DHTKD1, DHX16, DHX29, DHX33, DHX34, DHX37, DHX9, DIAPH1, DIAPH3, DICER1, DIP2A, DIPK2A, DLAT, DLC1, DLG1, DMTN, DMXL1, DNA2, DNAAF5, DNAI4, DNAJB12, DNAJC13, DNAJC16, DNAJC5, DNAJC6, DNAJC7, DNASE2, DNM1L, DNMT1, DNMT3A, DOCK11, DOCK7, DOCK8, DOP1A, DOP1B, DOT1L, DPF3, DPP8, DPY19L1, DPYD, DROSHA, DTL, DTWD1, DTWD2, DYM, DYNC1H1, DYNC1LI2, DYRK1A, DYSF, E2F1, ECD, ECE1, ECPAS, ECSIT, ECT2, EDEM3, EDIL3, EEF1AKMT1, EEFSEC, EFR3A, EHBP1, EHMT1, EHMT2, EIF1AD, EIF1B, EIF2A, EIF2AK1, EIF2AK2, EIF2D, EIF3D, EIF3E, EIF3H, EIF3I, EIF4E3, EIF4ENIF1, EIF4G3, EIF5, ELAVL1, ELF1, ELF2, ELF4, ELK4, ELL2, ELMO1, ELMOD3, ELP3, EMB, EMC3, EMILIN2, EML4, EMSY, ENGASE, ENOSF1, ENSA, ENTPD5, EP300, EPB41, EPB41L4A, EPB41L5, EPC1, EPCAM, EPDR1, EPG5, EPHB4, EPN2, EPRS1, EPS15, EPS15L1, EPSTI1, ERBB2, ERBIN, ERC1, ERCC2, ERCC6, ERCC6L2, ERI3, ERICH1, ERMAP, ERN1, ESCO1, ESPL1, ESYT2, ETFA, ETFDH, ETNK1, ETS1, ETV6, EVC2, EVI5, EXOC2, EXOC6, EXOSC1, EXOSC10, EXOSC9, EXT2, EXTL3, EYA3, EZH1, EZH2, FAAH2, FAF1, FAM114A2, FAM117A, FAM117B, FAM120A, FAM120B, FAM13A, FAM13B, FAM168B, FAM169A, FAM193A, FAM193B, FAM216A, FAM228B, FAM53B, FAM91A1, FANCA, FANCB, FANCC, FANCI, FANCL, FAR2, FARP2, FARS2, FARSA, FASTKD1, FAT1, FBRS, FBRSL1, FBXL17, FBXL20, FBXL3, FBXL4, FBXO11, FBXO30, FBXO33, FBXO34, FBXO7, FBXO9, FBXW4, FBXW7, FCAR, FCGBP, FCHO2, FCSK, FDFT1, FECH, FEM1C, FGD3, FGD4, FGFR1, FGGY, FHIP2A, FHOD1, FIP1L1, FIRRM, FKBP3, FKBP5, FKBP8, FLACC1, FLI1, FLT3LG, FLVCR1, FMNL1, FNBP4, FNDC3A, FNDC3B, FNIP1, FNIP2, FNTA, FOCAD, FOXJ2, FOXJ3, FOXK2, FOXM1, FOXN2, FOXN3, FOXO3, FOXP1, FRMD4A, FRY, FRYL, FUNDC1, FUT8, FXR1, FXR2, FYB1, G2E3, G3BP1, GAB1, GAB3, GABPB1, GABPB2, GADD45GIP1, GAK, GALC, GALK2, GALNS, GALNT10, GALNT5, GALNT7, GANAB, GAPVD1, GARRE1, GART, GAS2L3, GATAD2A, GATAD2B, GBA1, GBF1, GCAT, GCLC, GCLM, GCN1, GDI2, GFI1B, GFM2, GFOD2, GGPS1, GIGYF2, GIN1, GINM1, GLB1, GLCCI1, GLE1, GLG1, GLIS2, GLMN, GLRX2, GLS, GLS2, GLT1D1, GLUL, GLYR1, GMIP, GMPS, GNAQ, GNB1, GNB4, GNE, GNPTAB, GNPTG, GOLGA4, GOLM1, GOLPH3, GON4L, GOSR1, GPAT4, GPATCH1, GPATCH2L, GPBP1, GPBP1L1, GPCPD1, GPLD1, GPR107, GPR137B, GPR155, GPSM2, GRAP2, GRB10, GRHPR, GSE1, GSK3B, GSPT1, GSR, GSS, GTF2A1, GTF2B, GTF2E1, GTF2H1, GTF2I, GTF3C2, GTF3C3, GTF3C5, GTPBP1, GUSB, GYPB, GYS1, HABP4, HACE1, HACL1, HADHB, HAGH, HAL, HAT1, HAUS2, HAUS3, HAUS4, HAUS6, HAVCR2, HCK, HDAC1, HDAC4, HDAC5, HEATR5A, HEATR5B, HECTD1, HECTD2, HECTD4, HELZ, HERC1, HERC2, HERC3, HERC4, HERPUD1, HERPUD2, HEXA, HGSNAT, HIBADH, HIF1A, HIKESHI, HINFP, HIP1, HIPK1, HIPK2, HIPK3, HIRA, HIVEP2, HIVEP3, HMBOX1, HMGCL, HMGCS1, HNRNPA2B1, HNRNPC, HNRNPD, HNRNPM, HNRNPUL2, HOOK1, HP1BP3, HPS1, HPS4, HPS5, HROB, HSD17B12, HSF5, HSPA14, HSPA4, HTRA2, HTT, HUWE1, HYCC1, HYCC2, IARS1, IBTK, ICE1, IDE, IDH2, IFFO1, IFI35, IFI6, IFNAR1, IFNGR2, IFNLR1, IFT122, IFT46, IFT52, IFT80, IFT88, IGF1R, IGF2BP2, IGF2R, IKBKB, IKZF1, IL15RA, IL21R, IL27RA, IL3RA, IL40, IL4R, IL6R, ILF2, ILKAP, ILRUN, IMMP1L, INCENP, INO80, INO80D, INPP5A, INPP5B, INSR, INTS2, INTS4, INTS6, INTS6L, INTS7, INTS8, INTU, IPO11, IPO7, IPO9, IQGAP1, IQGAP2, IQSEC1, IRAG2, IRAK3, IST1, ITCH, ITFG2, ITGA4, ITGAL, ITGAM, ITGAX, ITK, ITM2B, ITPA, ITSN1, JADE1, JAK2, JAK3, JAZF1, JKAMP, KANK2, KANSL1, KANSL1L, KANSL3, KAT2B, KAT6A, KAT6B, KATNA1, KATNAL1, KATNIP, KBTBD2, KCMF1, KCNQ1, KDELR2, KDM1A, KDM1B, KDM2B, KDM3A, KDM3B, KDM4B, KDM7A, KDM8, KEAP1, KEL, KHDC4, KHDRBS1, KIAA0319L, KIAA0586, KIAA1191, KIAA1958, KIDINS220, KIF14, KIF15, KIF18A, KIF23, KIF24, KIFC1, KLHDC10, KLHDC2, KLHDC4, KLHL2, KLHL24, KLHL5, KLHL8, KMT2A, KMT2C, KMT2E, KMT5A, KMT5B, KNL1, KNTC1, KPNA6, KPNB1, KRABD5, KREMEN1, KRIT1, KSR1, LAMP1, LARP1B, LARP4, LARP4B, LAT2, LATS1, LAX1, LBR, LCAT, LCK, LCLAT1, LCOR, LDAH, LDB1, LDLR, LDLRAD3, LDLRAD4, LEPROTL1, LETMD1, LIMK2, LIN54, LIN9, LIX1, LLGL2, LMBR1, LMBR1L, LMBRD1, LMF1, LMTK2, LNPEP, LNPK, LNX2, LONP1, LONP2, LPAR1, LPAR3, LPIN2, LPP, LPXN, LRBA, LRCH3, LRIG1, LRIG2, LRR1, LRRC28, LRRC59, LRRC8A, LRRC8C, LRRFIP2, LRRK1, LSM14A, LTBP1, LUC7L3, LYST, LZIC, MACO1, MACROD2, MAD1L1, MADD, MAGED1, MAML2, MAML3, MAN1A1, MAN1A2, MAN2A1, MAN2B2, MANBA, MAP2K1, MAP3K1, MAP3K11, MAP3K2, MAP3K5, MAP4, MAP4K1, MAP4K3, MAP4K4, MAP4K5, MAPDA, MAPK1, MAPK6, MAPK8, MAPK8IP3, MAPK9, MAPKAP1, MAPKAPK5, MAPKBP1, MAPRE2, MARF1, MARK3, MARK4, MAST3, MASTL, MAU2, MAZ, MBD2, MBNL1, MBNL2, MBNL3, MBOAT1, MBOAT2, MBP, MBTD1, MCM10, MCM3AP, MCM4, MCM5, MCTP1, MCTP2, MCU, MCUB, MDM2, MDN1, ME2, MED1, MED12L, MED13, MED13L, MED14, MED17, MED27, MEF2A, MEF2D, MELK, MEMO1, METTL15, METTL25, METTL3, METTL4, METTL6, METTL8, METTL9, MFN1, MFN2, MFSD11, MFSD8, MGA, MGAM, MGAT4A, MGAT5, MGME1, MGRN1, MGST2, MIB1, MICAL3, MID2, MIDEAS, MIER2, MINDY3, MINPP1, MIPEP, MITD1, MKI67, MKLN1, MKRN1, MLH1, MLLT1, MLLT10, MLLT3, MLX, MLYCD, MMD, MMS19, MMS22L, MOB1A, MOB1B, MOB3A, MON2, MORC3, MPHOSPH9, MRPL2, MRPL22, MRPL30, MRPL37, MRPL4, MRPL47, MRPS35, MRRF, MRTFA, MSANTD3, MSH2, MSH3, MTBP, MTDH, MTERF4, MTHFD1L, MTMR14, MTMR3, MTOR, MTPAP, MTR, MTREX, MTRF1, MVB12B, MVP, MYB, MYBL1, MYBL2, MYCBP2, MYH10, MYH11, MYH9, MYO19, MYO1D, MYO1F, MYO9B, N4BP2L2, NAA15, NAB1, NACC2, NAGPA, NAP1L4, NAPG, NARF, NBAS, NBEAL1, NBR1, NCAPD2, NCAPD3, NCAPG, NCAPH, NCBP3, NCOA1, NCOA2, NCOA4, NCOR1, NCOR2, NCR1, NDC1, NDE1, NDEL1, NDFIP1, NDRG3, NDST1, NDUFA10, NDUFS1, NDUFS4, NDUFV3, NEDD1, NEDD4L, NEIL3, NEK1, NEK4, NEK7, NEK9, NF1, NFAM1, NFAT5, NFATC2, NFATC2IP, NFATC3, NFE2L2, NFIA, NFIC, NFIX, NFU1, NFX1, NFXL1, NGLY1, NHLRC2, NIN, NIPAL3, NIPBL, NIPSNAP2, NLK, NLRP1, NLRP12, NME8, NMNAT1, NMRAL1, NNT, NOL10, NOL9, NOLC1, NOP14, NPAT, NPL, NPLOC4, NPRL3, NR2C2, NRDC, NRF1, NRXN3, NSD2, NSD3, NSFL1C, NSMAF, NSMCE2, NSUN2, NSUN3, NT5C2, NUDC, NUP133, NUP153, NUP155, NUP205, NUP210, NUP214, NUP35, NUP43, NUP50, NUP54, NUP58, NUP62CL, NUP88, NUP98, NUSAP1, NXPE3, OAT, OCIAD1, OGA, OGDH, OGG1, OGT, OMA1, OPA1, OPTN, ORC2, ORC3, ORC4, ORC5, OSBPL2, OSBPL9, OXNAD1, OXR1, PABPC1, PACRGL, PACS1, PADI4, PAFAH2, PAK1, PALS1, PAN3, PANK2, PANK3, PAPOLA, PARL, PARN, PARP4, PARP8, PARPBP, PATL1, PAXBP1, PAXIP1, PBRM1, PBX1, PBX3, PCBP2, PCCB, PCED1B, PCGF3, PCMT1, PCMTD1, PCNT, PCNX1, PCNX2, PCSK6, PCYT1A, PDAP1, PDCD10, PDCD11, PDE3B, PDE4D, PDE5A, PDE8A, PDHX, PDIA3, PDK1, PDLIM2, PDLIM5, PDS5A, PDS5B, PDXK, PEAK1, PECR, PELI2, PEX1, PFKFB4, PFKP, PGAM5, PGAP1, PGAP3, PGD, PGPEP1, PGS1, PHACTR2, PHACTR4, PHC3, PHF12, PHF20, PHF20L1, PHF3, PHF7, PHIP, PHKB, PHLPP2, PHYKPL, PI4KA, PI4KB, PIAS1, PIAS2, PICALM, PIGB, PIGH, PIGN, PIGU, PIK3C2A, PIK3C3, PIK3CB, PIK3CD, PIK3IP1, PIK3R1, PIKFYVE, PILRB, PIP4K2A, PIP4K2B, PIP4P2, PIP5K1A, PIP5K1C, PISD, PITRM1, PKD1L3, PKD2, PKN1, PKN2, PKP4, PLA2G6, PLCL2, PLCXD1, PLEKHA2, PLEKHB2, PLEKHM1, PLEKHM2, PLEKHM3, PLIN2, PLPBP, PLXNA1, PLXNC1, PMPCB, PMS1, PNISR, PNN, PNPLA6, PNPT1, POC1B, POC5, POGZ, POLD1, POLE2, POLQ, POLR2A, POLR3C, POLR3GL, POM121, POU2F1, POU2F2, PPA2, PPARA, PPFIA1, PPHLN1, PPIF, PPIL4, PPM1A, PPM1B, PPM1G, PPOX, PPP1CB, PPP1R12B, PPP1R12C, PPP1R7, PPP2CA, PPP2R1B, PPP2R2D, PPP2R3B, PPP2R3C, PPP2R5A, PPP2R5C, PPP3CB, PPP4R1, PPP4R3A, PPP6R1, PPP6R2, PPP6R3, PPT2, PPWD1, PRC1, PRDM2, PRELID2, PREX1, PRIMPOL, PRKAA1, PRKAR1A, PRKAR1B, PRKAR2B, PRKCB, PRKCE, PRKCZ, PRKD2, PRKDC, PRMT2, PRMT3, PRMT5, PRMT9, PROSER3, PRPF6, PRPSAP1, PRPSAP2, PRR14L, PRR5L, PRRC2B, PRRC2C, PRUNE1, PSEN1, PSEN2, PSMA7, PSMB5, PSMD1, PSMD5, PSMD7, PSMD9, PSME3IP1, PSME4, PSPC1, PTBP1, PTBP3, PTCD3, PTEN, PTGES3, PTK2, PTP4A2, PTPN12, PTPN22, PTPN4, PTPN7, PTPN9, PTPRA, PTPRJ, PTPRM, PTTG1IP, PUDP, PUM1, PUM2, PXK, PXYLP1, QKI, QRICH1, QSOX2, QTGAL, QTMAN, R3HCC1L, R3HDM1, R3HDM2, RAB10, RAB11FIP1, RAB11FIP3, RAB12, RAB23, RAB27A, RAB36, RAB3D, RAB3IP, RAB7A, RABEPK, RABGAP1L, RABGEF1, RABGGTA, RACGAP1, RAD18, RAD23B, RAD51C, RAD54L2, RALB, RALBP1, RALGAPA2, RALY, RANBP10, RANBP17, RANBP2, RANBP3, RANBP9, RANGAP1, RAP1A, RAPGEF1, RAPGEF2, RARS1, RASA1, RASA2, RASA3, RASAL3, RASGRF2, RASGRP1, RASGRP3, RASSF3, RAVER2, RB1CC1, RBBP4, RBBP8, RBL1, RBM12, RBM23, RBM25, RBM26, RBM33, RBM39, RBM4, RBM41, RBM5, RBM6, RBPMS2, RBX1, RC3H1, RC3H2, RCL1, RCSD1, RDH11, RDH13, RECQL5, RELB, RELCH, RELL1, RELN, REPS1, REPS2, RERE, REV1, REV3L, REXO2, REXO4, RFC1, RFC2, RFWD3, RFX1, RFX2, RFX3, RGS10, RHAG, RHBDD1, RHBDD2, RHBDF2, RHCE, RHD, RHEB, RHOBTB3, RHOF, RHOT1, RICTOR, RIF1, RILPL1, RIN3, RIOK3, RIPK1, RLF, RMC1, RMND1, RMND5A, RNASEH2B, RNF10, RNF11, RNF111, RNF114, RNF126, RNF13, RNF138, RNF144A, RNF145, RNF149, RNF170, RNF175, RNF19A, RNF19B, RNF2, RNF213, RNF216, RNF217, RNF24, RNF38, RNPS1, ROCK1, RPA1, RPAP2, RPE, RPH3AL, RPL14, RPL5, RPN2, RPRD1A, RPRD1B, RPRD2, RPS5, RPS6KA3, RPS6KA5, RPS6KB1, RPS6KC1, RPTOR, RREB1, RRM1, RSBN1L, RSF1, RSL1D1, RSU1, RTF1, RTN1, RTN4, RTTN, RUFY1, RUNX1, RUNX2, RUSC2, RUSF1, RYK, SAAL1, SAFB, SAFB2, SAMD3, SAMD8, SANBR, SAP130, SATB1, SAV1, SAXO6, SBDS, SBNO1, SCAF4, SCAF8, SCAP, SCARF1, SCFD1, SCFD2, SCLT1, SCMH1, SCML4, SCNM1, SCYL2, SDCCAG8, SDF4, SDHAF2, SDHD, SEC11A, SEC14L3, SEC22A, SEC23B, SEC23IP, SEC24A, SEC24B, SEC31A, SEC61A1, SEC63, SECISBP2L, SEL1L3, SELENOI, SELENOT, SEMA3C, SEMA4B, SEMA4D, SENP1, SENP6, SEPSECS, SERGEF, SERINC3, SETBP1, SETD2, SETD3, SETD5, SETDB2, SETX, SF3B3, SFI1, SFMBT1, SFMBT2, SFSWAP, SFT2D2, SFXN5, SGMS1, SH2B3, SH2D3C, SH3BGRL2, SH3BP1, SHKBP1, SHOC1, SHOC2, SHPRH, SIAE, SIDT2, SIK3, SIN3A, SIPA1L1, SIPA1L3, SIRAL2, SIRT1, SIRT5, SKA3, SKAP1, SKP1, SLAIN1, SLAIN2, SLAMF1, SLBP, SLC10A7, SLC11A1, SLC11A2, SLC12A6, SLC12A7, SLC12A9, SLC14A1, SLC15A4, SLC16A1, SLC19A1, SLC19A2, SLC20A2, SLC22A16, SLC22A23, SLC22A4, SLC24A4, SLC25A13, SLC25A16, SLC25A21, SLC25A26, SLC25A42, SLC25A43, SLC26A8, SLC27A4, SLC29A1, SLC2A1, SLC2A14, SLC30A6, SLC30A7, SLC30A9, SLC33A1, SLC35A5, SLC35D2, SLC35E2B, SLC36A1, SLC37A3, SLC38A1, SLC38A10, SLC38A5, SLC38A6, SLC38A9, SLC39A11, SLC39A8, SLC3A2, SLC43A1, SLC43A3, SLC44A2, SLC44A4, SLC45A4, SLC60A2, SLC68A1, SLC6A6, SLC6A9, SLC71A1, SLC7A1, SLC7A11, SLC7A6, SLC8A1, SLC8B1, SLC9A1, SLC9A6, SLC9A8, SLC9A9, SLC9B2, SLC9D1, SLCO4C1, SLF1, SLF2, SLFN11, SLFN12L, SLMAP, SLTM, SLX4IP, SLX9, SMAD2, SMAD4, SMARCA4, SMARCA5, SMARCAL1, SMARCC1, SMARCC2, SMARCD1, SMC1A, SMCHD1, SMG1, SMIM7, SMOX, SMPD4, SNAP47, SNRK, SNTB1, SNTB2, SNW1, SNX1, SNX11, SNX13, SNX14, SNX20, SNX25, SNX29, SNX5, SOAT1, SON, SORBS1, SORT1, SOS2, SOX6, SP100, SP110, SP140L, SP3, SP4, SPAG1, SPAG9, SPART, SPAST, SPATA13, SPATS2, SPECC1, SPECC1L, SPEN, SPG11, SPG21, SPG7, SPI1, SPIDR, SPOUT1, SPPL3, SPTA1, SPTAN1, SRBD1, SRCAP, SRP72, SRPK1, SRPK2, SRSF11, SRSF3, SRSF4, SS18L1, SSH2, ST3GAL3, ST3GAL4, ST3GAL5, ST6GAL1, ST6GAL2, ST7, ST7L, ST8SIA4, STAG1, STAG2, STAM, STAT2, STAT3, STAT5B, STAU1, STAU2, STIL, STIM1, STK10, STK17B, STK24, STK35, STK39, STK4, STK40, STOM, STRIP1, STRN3, STT3A, STT3B, STX16, STX2, STX6, STXBP3, STXBP5, STYK1, SUCLG2, SUCO, SUGP1, SUMF1, SUMF2, SUPT20H, SUPT6H, SUSD1, SUSD3, SUSD6, SUZ12, SWT1, SYMPK, SYNE1, SYNRG, SYPL1, SYTL3, SZRD1, TAB3, TACC1, TACC3, TADA2A, TAF1, TAF12, TAF2, TAF4, TAF4B, TAF6L, TAMM41, TANGO6, TANK, TAOK1, TAOK3, TARBP1, TARDBP, TARS2, TARS3, TASOR, TASOR2, TASP1, TAX1BP1, TBC1D1, TBC1D12, TBC1D14, TBC1D22A, TBC1D22B, TBC1D23, TBC1D2B, TBC1D31, TBC1D32, TBC1D5, TBCD, TBCEL, TBCK, TBKBP1, TBL1XR1, TBPL1, TBX21, TC2N, TCF12, TCF25, TCF3, TCP1, TDG, TDRD3, TECPR2, TECR, TENT2, TENT4A, TEP1, TEPSIN, TERF2, TET2, TEX10, TEX2, TEX261, TEX264, TFAP4, TFDP1, TFDP2, TFG, TFPI, TFR2, TFRC, TGFB1, TGFBR2, TGFBR3, THADA, THAP4, THEMIS, TIA1, TIAL1, TIAM1, TIMELESS, TIMM23, TIMMDC1, TIPARP, TLE4, TLK1, TM2D1, TM7SF3, TM9SF2, TMBIM4, TMCC1, TMCC2, TMED2, TMEM106A, TMEM116, TMEM128, TMEM131, TMEM131L, TMEM138, TMEM14C, TMEM164, TMEM165, TMEM181, TMEM184B, TMEM184C, TMEM209, TMEM245, TMEM248, TMEM38A, TMEM38B, TMEM39A, TMEM41B, TMEM50A, TMEM59, TMEM62, TMEM63A, TMEM71, TMEM87A, TMLHE, TMTC2, TMTC3, TMX4, TNFRSF21, TNIK, TNK2, TNKS2, TNPO1, TNPO2, TNPO3, TNRC18, TNRC6A, TNRC6B, TNRC6C, TNS3, TOGARAM1, TOLLIP, TOM1L2, TOP1, TOP2A, TOP6BL, TOPBP1, TP53BP2, TPCN1, TPP2, TPR, TPRA1, TPST1, TPST2, TPX2, TRABD2A, TRAF5, TRAK1, TRAK2, TRAM1, TRAPPC10, TRAPPC6B, TRAPPC8, TRAPPC9, TRDMT1, TRERF1, TRIM24, TRIM35, TRIM59, TRIM69, TRIO, TRIP12, TRIQK, TRIT1, TRMT1L, TRMT2B, TRNAU1AP, TROAP, TRPC4AP, TRPM7, TRRAP, TSC1, TSC22D3, TSEN2, TSNARE1, TSNAX, TSPAN5, TTBK2, TTC13, TTC17, TTC22, TTC39B, TTC39C, TTC9C, TTK, TTLL1, TTLL12, TTLL4, TTLL5, TTN, TTPAL, TUBD1, TUBGCP2, TUBGCP3, TUBGCP4, TUBGCP5, TUT7, TXK, TXNDC11, TXNDC16, TXNL1, TXNL4B, UBA2, UBAC1, UBAC2, UBAP1, UBAP1L, UBAP2, UBAP2L, UBASH3B, UBE2C, UBE2D2, UBE2E3, UBE2F, UBE2G1, UBE2I, UBE2J2, UBE2K, UBE2Q2, UBE3A, UBE3C, UBE4B, UBL5, UBN2, UBP1, UBQLN1, UBR1, UBR2, UBR3, UBR4, UBR5, UBXN2A, UBXN4, UBXN7, UCHL3, UCK2, UGGT1, UGP2, UHRF2, UIMC1, ULK2, ULK4, UNC119B, UNC13D, UNC45A, UNK, UQCRC2, USO1, USP1, USP10, USP12, USP14, USP15, USP22, USP25, USP3, USP31, USP32, USP33, USP34, USP37, USP38, USP4, USP42, USP45, USP47, USP48, USP6NL, USP7, USP8, USP9X, UTP4, UTRN, UXS1, VAPA, VAPB, VASP, VAV1, VDAC3, VEZF1, VIRMA, VMP1, VPS11, VPS13A, VPS13B, VPS13C, VPS13D, VPS35, VPS35L, VPS36, VPS37A, VPS50, VPS8, VRK1, VRK2, VRK3, VTI1A, VWA8, VWCE, WAC, WAPL, WASHC4, WASHC5, WDFY1, WDFY3, WDFY4, WDHD1, WDPCP, WDR1, WDR20, WDR26, WDR33, WDR37, WDR59, WDR7, WDR70, WDR74, WHAMM, WIPI1, WIPI2, WNK1, WRN, WSB1, WWC3, XPNPEP3, XPO1, XPO4, XPO5, XPO6, XPO7, XPR1, XRCC5, XRN1, XRN2, XRRA1, XYLT1, YAF2, YES1, YIPF4, YIPF6, YJU2, YLPM1, YME1L1, YPEL2, YPEL4, YTHDC2, YTHDF1, YTHDF2, YTHDF3, YWHAE, YY1AP1, ZBTB11, ZBTB16, ZBTB24, ZBTB40, ZBTB44, ZBTB8A, ZC3H11A, ZC3H18, ZC3H4, ZC3H7A, ZC3H7B, ZC3HAV1, ZC3HC1, ZCCHC2, ZCCHC4, ZCCHC7, ZDHHC14, ZDHHC17, ZDHHC2, ZDHHC20, ZDHHC21, ZDHHC3, ZDHHC4, ZDHHC5, ZDHHC7, ZEB1, ZER1, ZFAND4, ZFAND6, ZFAT, ZFC3H1, ZFP57, ZFP90, ZFR, ZFX, ZFYVE1, ZFYVE26, ZGRF1, ZKSCAN1, ZMIZ1, ZMYM2, ZMYM4, ZMYM5, ZMYM6, ZMYND11, ZMYND8, ZNF124, ZNF133, ZNF141, ZNF142, ZNF207, ZNF236, ZNF276, ZNF277, ZNF292, ZNF3, ZNF346, ZNF362, ZNF398, ZNF418, ZNF451, ZNF483, ZNF506, ZNF514, ZNF516, ZNF532, ZNF562, ZNF566, ZNF577, ZNF585B, ZNF586, ZNF587, ZNF609, ZNF611, ZNF623, ZNF638, ZNF652, ZNF680, ZNF707, ZNF778, ZNF789, ZNF79, ZNF8, ZNF81, ZNF814, ZNFX1, ZNRF2, ZP3, ZRANB1, ZRANB3, ZSWIM6, ZUP1, ZWILCH, ZZEF1
